Paper: PMC10077536
Source: Rummagene, which extracts columns of genes from supplementary tables. Genes are given as human symbols even where the study used another organism, and not in the table's order.

Column: ao3c00519.nxml--protein
Caption: EDALNETR (Figure 6C), both with a sensitivity of 47.6% at a specificity of 96.6% (**Table 6**)  Diagnostic Performance of CF Peptides in Identifying Early HCC from CirrhosisaAFPLUMCF-pep + AFPFN1CLUC1RLITIH4C9
Genes (7): LUM, AFP, C9, ITIH4, C1RL, FN1, CLU
